Paper: PMC9983320
Source: Rummagene, which extracts columns of genes from supplementary tables. Genes are given as human symbols even where the study used another organism, and not in the table's order.

Column: JCMM-27-609-s004.xlsx-Sheet2-gene
Caption: Appendix S2  Click here for additional data file
Genes (1795): A2M, A2ML1, AADACL2, AARD, ABCA12, ABCA13, ABCA2, ABCA4, ABCB6, ABCC6, ABCC8, ABCG5, ABL2, ABLIM2, ABRAXAS1, ACADS, ACER2, ACKR5, ACP1, ACP2, ACTB, ACTN3, ACTR8, ACVR1B, ADAM21, ADAM29, ADAMTS15, ADAMTS2, ADAMTS3, ADAP1, ADAR, ADARB2, ADCK5, ADCY1, ADCY3, ADGRA1, ADHFE1, ADIPOR1, ADRA1A, ADRB1, AFAP1L1, AFTPH, AGAP3, AGAP4, AGAP6, AGBL5, AHCTF1, AHCYL1, AHDC1, AHR, AIFM2, AK3, AKAP12, AKAP13, AKAP19, AKAP6, AKAP9, AKIRIN1, AKT3, ALAS1, ALDH1L1, ALDH3B2, ALDH8A1, ALG2, ALPK2, ALPK3, ALS2CL, AMER3, ANGEL2, ANGPT2, ANGPTL8, ANK3, ANKH, ANKMY1, ANKRD13C, ANKRD16, ANKRD17, ANKRD18A, ANKRD28, ANKRD34B, ANKRD49, ANKRD62, ANKRD66, ANKS1A, ANO9, ANP32B, ANTXR1, AOC1, AP1G1, AP1S1, AP2A2, AP4M1, AP4S1, AP5Z1, APBA1, APBB1, APOC3, AQP12A, ARCN1, ARFGEF1, ARFIP1, ARHGAP22, ARHGAP24, ARHGAP42, ARHGEF10, ARHGEF10L, ARHGEF11, ARHGEF12, ARHGEF17, ARHGEF25, ARHGEF26, ARHGEF4, ARHGEF6, ARID1A, ARID1B, ARID2, ARID4B, ARID5B, ARL4C, ARMC1, ARMC9, ARMCX3, ART4, ARV1, ASAP1, ASAP2, ASCC2, ASIC3, ATAD2B, ATAD3B, ATAD3C, ATG4B, ATL3, ATM, ATN1, ATP10D, ATP13A1, ATP13A2, ATP1A1, ATP1A2, ATP1A3, ATP6V0E2, ATP8A1, ATP8B1, ATXN1, ATXN1L, ATXN3, ATXN7, AXDND1, B3GAT1, B3GNT5, B4GALT1, B4GALT4, BAK1, BAZ1B, BAZ2B, BBS12, BCAN, BCAR3, BCL11A, BCL6, BCLAF3, BDNF, BDP1, BEND5, BEST3, BHLHE22, BICRAL, BIN1, BIRC2, BIRC6, BKGD, BMP8B, BMX, BOD1L1, BPI, BPIFB1, BRAT1, BRCA1, BRD9, BRIP1, BRPF1, BSN, BTBD7, BTBD9, BTNL3, BZW1, C11orf86, C15orf40, C1QL3, C1QTNF2, C1orf162, C1orf74, C3orf38, C4BPB, C5orf34, C6orf120, C7orf57, CABP2, CACNA1B, CACNA1E, CACNA1S, CACNG2, CADM2, CADPS2, CAGE1, CALHM2, CAMK2B, CAMK2G, CAMKK1, CAMSAP1, CAMTA1, CANX, CAP2, CAPN1, CAPN10, CASD1, CASP1, CASZ1, CATSPERT, CAV2, CBFB, CCAR1, CCDC110, CCDC112, CCDC122, CCDC14, CCDC142, CCDC158, CCDC27, CCDC30, CCDC50, CCDC73, CCDC85A, CCER1, CCHCR1, CCL20, CCL8, CCM2, CCND1, CCND2, CCNQ, CCR5, CD163L1, CD180, CD46, CD55, CD83, CD96, CDADC1, CDC25A, CDC42BPA, CDC42BPG, CDCA2, CDH23, CDK11A, CDK18, CDK20, CDK5R2, CDK9, CDKN1A, CDKN1B, CDX2, CEBPE, CEBPG, CELA3B, CELF2, CELF3, CENPC, CEP63, CERKL, CES3, CETN3, CFAP46, CFAP61, CFAP77, CFAP91, CFP, CGGBP1, CHAF1B, CHCHD5, CHD4, CHD5, CHD7, CHIA, CHIT1, CHRM4, CIAO1, CIC, CLCN7, CLDN17, CLDND1, CLEC12A, CLIC4, CLP1, CLSTN2, CLVS1, CLVS2, CLXN, CNN3, CNOT11, CNOT12, CNOT4, CNOT9, CNST, CNTN4, CNTNAP1, CNTNAP2, CNTNAP4, CNTROB, COBL, COL10A1, COL17A1, COL22A1, COL23A1, COL24A1, COL28A1, COL3A1, COL4A4, COL4A5, COL7A1, COL8A1, COPA, COPS6, COPS7A, COPZ1, CORO1C, COXFA4L2, CPLANE2, CPLX1, CPNE3, CPT1C, CR1, CRACD, CRB1, CREB5, CREM, CRIM1, CRIPTO, CRYBG2, CSAD, CSMD1, CSMD2, CSMD3, CTAG2, CTAGE1, CTAGE15, CTCF, CTDSP1, CTNNA1, CTNNA2, CTR9, CTRB2, CTTNBP2, CUBN, CUL1, CUL3, CUL7, CWF19L2, CYC1, CYFIP2, CYP2A6, CYP4B1, CYP4F8, CYP4V2, D2HGDH, DAB2IP, DACH1, DACT2, DAG1, DARS1, DBF4, DBNL, DBX2, DCAF4L1, DCBLD1, DCC, DCD, DCLK2, DCLRE1C, DCST1, DCST2, DDX10, DDX42, DDX47, DDX49, DDX54, DDX6, DENND2A, DENND4B, DENND4C, DENND6A, DERA, DESI2, DFFB, DGKB, DGKQ, DHFR2, DHH, DHX16, DHX57, DIAPH1, DIRAS3, DISP3, DLEC1, DLL1, DMAC2, DMBT1, DMTF1, DMTN, DMXL1, DNAH1, DNAH11, DNAH14, DNAH5, DNAH7, DNAH8, DNAJC13, DNAJC16, DNASE2B, DNM1, DNM1L, DNMT3A, DNPEP, DOCK11, DOCK2, DOCK3, DOCK4, DOCK5, DOK7, DOP1A, DPP10, DPP4, DPP6, DPPA2, DR1, DRC11, DRC9, DSG3, DSP, DST, DTNB, DTX2, DTX4, DUOX1, DVL2, DYNC2LI1, DYRK4, EBAG9, EBF3, ECHS1, EFCAB14, EFR3B, EGFLAM, EGR1, EGR2, EHMT1, EHMT2, EIF2AK2, EIF2D, EIF3B, EIF5A2, ELAVL2, ELOVL6, EML2, ENG, EPAS1, EPB41, EPB41L3, EPB41L4A, EPB41L4B, EPGN, EPHA1, EPHA2, EPHA4, EPHA7, EPHA8, EPHX1, EPHX2, EPM2A, EPN1, EPPK1, ERAP2, ERBB3, ERC2, ERLIN1, ERLIN2, ERMAP, ERRFI1, ERVMER34-1, ESRP1, ESYT1, ETAA1, ETS1, EVI2A, EXO5, EXOC1, EXOC3, EYA4, EZH1, F5, FAF2, FAHD2B, FAM107B, FAM120A, FAM131B, FAM135B, FAM162B, FAM184A, FAM184B, FAM186A, FAM20B, FAM228B, FAM234B, FAM53B, FAM78A, FANCD2, FAS, FAT1, FAT3, FAT4, FBLIM1, FBXL14, FBXO24, FBXO4, FBXO47, FBXW10B, FBXW5, FCRL4, FDPS, FER1L5, FER1L6, FERMT1, FEZF2, FGD1, FGF12, FGF13, FGFR3, FHAD1, FHDC1, FIRRM, FJX1, FKBP15, FKBP5, FLG, FLNB, FLNC, FLT4, FMN2, FMR1, FNDC1, FNDC3B, FNDC4, FOLH1, FOXA2, FOXD4, FOXD4L4, FOXJ2, FOXP4, FOXR1, FOXR2, FRG2B, FRMD7, FRS3, FSCN3, FSTL4, FUBP1, FUT4, FUT7, FXR1, FYB1, G6PC2, GAB2, GABRA5, GABRB2, GALNT17, GALNT18, GALNT6, GANAB, GATAD2B, GATB, GATM, GCFC2, GCKR, GCLC, GCM1, GFI1B, GFRA2, GGA1, GHR, GIGYF2, GJD4, GLE1, GLI2, GLI3, GLIS1, GLIS3, GLS, GMEB1, GNA13, GNA14, GNAT2, GNB1, GNB5, GNPAT, GOLGA4, GOLGA8J, GOLM1, GON4L, GP5, GPANK1, GPAT2, GPAT4, GPATCH3, GPATCH8, GPHN, GPLD1, GPM6A, GPR101, GPR155, GPR158, GPR17, GPR4, GPR75-ASB3, GPR84, GPR87, GPR88, GPRC6A, GPRIN2, GPSM1, GPSM3, GPX3, GRAMD1B, GREB1, GRIA4, GRID2, GRM1, GTF2F2, GTF2IRD2, GTF3C4, GUCA2B, GUCY2C, H1-8, H2BC14, H2BC18, H4C7, H4C9, H6PD, HABP2, HACL2, HAND2, HAPLN1, HBEGF, HCN3, HCRTR2, HDAC9, HDGFL2, HEATR1, HECTD1, HECTD3, HECW2, HELT, HERC4, HESX1, HEY2, HFM1, HGFAC, HHIPL2, HILPDA, HIPK2, HIPK4, HIRA, HK3, HLA-DRA, HLX, HMCN1, HMGN5, HNRNPA0, HNRNPC, HNRNPD, HNRNPH3, HNRNPK, HOXA6, HOXD11, HOXD4, HP1BP3, HPCA, HPGD, HPS1, HRH2, HS3ST2, HSP90AB1, HSPA1B, HSPBAP1, HTR2A, HTR6, ICE2, ID1, ID2, IER5, IFI16, IFNA1, IFNA5, IFNGR1, IFT122, IFT54, IFT56, IGF2BP2, IGF2R, IGFBP5, IGSF3, IGSF9, IGSF9B, IKBKB, IL17RB, IL2RA, IMPDH1, IMPG1, INCENP, INKA2, INSYN2B, INTS11, INTS12, INTS3, INTS4, INTS8, IP6K1, IQCB1, IQSEC3, IRF2, ISL1, ITCH, ITGA11, ITGA5, ITGA9, ITGAL, ITGAM, ITGAV, ITIH2, ITIH4, ITPRID2, ITPRIP, JAKMIP2, JMJD1C, JRK, JRKL, KANSL1L, KATNAL2, KAZN, KBTBD8, KCNA4, KCNB2, KCNC1, KCNG4, KCNH2, KCNJ1, KCNJ11, KCNJ4, KDM2A, KDM5A, KDM6A, KHDRBS1, KIAA0586, KIAA1143, KIAA1614, KIAA2012, KIF13A, KIF1A, KIF1B, KIF21B, KIF26B, KIF5A, KLB, KLHL24, KLHL42, KLHL7, KLK10, KLK6, KMT2C, KMT2D, KNDC1, KPNA4, KPNA6, KRAS, KRCC1, KRT7, KRT81, KRT85, KRTAP7-1, KRTCAP3, L3MBTL3, LAMA4, LAMB1, LAMB4, LARGE2, LARS1, LBH, LCE3A, LCMT2, LCN1, LCN8, LCT, LDLR, LDLRAD3, LDLRAP1, LEMD3, LETMD1, LGI3, LGR5, LGR6, LGSN, LHFPL4, LHX2, LHX6, LHX9, LIMCH1, LIN54, LIN9, LINGO4, LMAN2, LMBR1, LMBRD2, LMF1, LMOD3, LMTK2, LOXL2, LPCAT1, LPGAT1, LRBA, LRCH2, LRCH4, LRIG2, LRMDA, LRP1, LRP1B, LRP2, LRP2BP, LRP6, LRP8, LRRC24, LRRC30, LRRC37A2, LRRC38, LRRC4, LRRD1, LRRN2, LSM1, LSM14B, LTA, LTBP1, LYPD6, LZTR1, MAB21L3, MACIR, MAD1L1, MAD2L1BP, MAEA, MAF1, MAGEL2, MAGI1, MAMDC4, MAP10, MAP2K4, MAP3K1, MAP3K3, MAP4K3, MAP4K4, MAP7, MARK2, MARS2, MAST2, MATR3, MB21D2, MBOAT1, MCCC1, MCM4, MED19, MED8, MED9, MEF2C, MEF2D, MEGF9, MEIS1, MEX3B, MFSD8, MGAM, MGLL, MIA3, MIGA1, MKX, MLF1, MLH3, MLLT3, MLPH, MMAA, MMP16, MMP24, MMRN2, MMUT, MOB3B, MORC1, MPHOSPH10, MPO, MR1, MRAS, MROH5, MROH7, MRPL2, MRPS9, MSH2, MSH6, MTCL3, MTF2, MTHFR, MTMR11, MTOR, MTUS2, MUC12, MUC15, MUC16, MUC3A, MUC4, MUC5AC, MUC5B, MUC6, MUCL1, MUSK, MVK, MX2, MXD1, MXD3, MYBBP1A, MYD88, MYH15, MYL7, MYLIP, MYO10, MYO3A, MYO6, MYO7A, MYO7B, MYOG, MYOM1, MZT2A, N4BP2, NAA35, NAALAD2, NAB2, NACAD, NALCN, NAV2, NBEAL2, NBPF11, NBPF3, NCBP1, NCBP2, NCDN, NCF4, NCKAP1, NCKAP5, NCOA6, NCR1, NCR3LG1, NCSTN, NDST1, NDST2, NDUFA8, NDUFV1, NECAB1, NECTIN4, NEFH, NEFM, NEK10, NEK2, NEK9, NELFE, NES, NEU2, NEU4, NEUROG3, NFASC, NFE2, NFIA, NFIB, NFKB1, NFKB2, NFX1, NHP2, NIPSNAP3B, NIT1, NKAIN2, NKRF, NLRC5, NLRX1, NME5, NOC3L, NOTCH1, NOTCH2, NPAT, NPM3, NPR2, NPSR1, NPY2R, NPY4R, NR3C1, NRAP, NRAS, NRBP1, NRDC, NRXN1, NRXN2, NSUN7, NT5DC4, NTF3, NTM, NTRK3, NUAK2, NUCB1, NUMA1, NUP107, NUP155, NWD1, OBSCN, OCIAD1, ODF2L, ODR4, OGDHL, OGT, OPRM1, OR10AD1, OR10P1, OR11G2, OR1E2, OR2AG2, OR2C3, OR2T27, OR2T6, OR4D5, OR51F2, OR56A4, OR5A1, OR5D18, OR6A2, OR6K2, OR6K3, OR6P1, OR8J3, OR9A4, OR9Q1, ORAI2, ORC3, OSBPL11, OSBPL6, OSER1, OSGIN1, OTOG, OTOGL, OVOL1, PACRGL, PAFAH2, PALLD, PALM2AKAP2, PAMR1, PAN2, PAPPA2, PARD3, PAX7, PAXIP1, PBX2, PC, PCDHA11, PCDHA12, PCDHA3, PCDHA4, PCDHA9, PCDHB10, PCDHB13, PCDHB3, PCDHB6, PCDHGA11, PCDHGA2, PCDHGA4, PCDHGA5, PCDHGB1, PCDHGB3, PCDHGB7, PCED1B, PCGF5, PCIF1, PCOLCE, PCSK7, PDE11A, PDE4D, PDE4DIP, PDGFRA, PDIK1L, PDK4, PDLIM2, PDLIM3, PDPN, PDS5A, PDSS2, PEAR1, PEF1, PELI3, PER3, PES1, PEX3, PF4V1, PFKP, PGBD5, PHACTR2, PHC1, PHC2, PHC3, PHF10, PHF3, PHF7, PHKA1, PHTF1, PHYH, PID1, PIK3C2A, PIK3C2B, PIK3CA, PIK3CG, PIK3R1, PIK3R4, PIM1, PIP4P2, PIP5K1B, PIWIL4, PKD2, PKDREJ, PKHD1, PKLR, PKNOX1, PKP1, PLA1A, PLAG1, PLCE1, PLCH1, PLD5, PLEKHA5, PLEKHA7, PLEKHF2, PLEKHG1, PLEKHM2, PLEKHO1, PLPP1, PLXDC2, PLXND1, PM20D1, PMS2, PNCK, PNKD, PNMA6A, PNPLA8, POF1B, POGZ, POLD3, POLL, POLR1A, POLR1H, POLR2K, POLR3A, POP7, POU2F3, POU3F1, POU3F2, POU5F2, POU6F2, PPARG, PPARGC1A, PPFIA4, PPIAL4C, PPIP5K2, PPM1E, PPME1, PPP1R12B, PPP1R2C, PPP1R7, PPP2R1A, PPP2R2B, PPP3CA, PPP4R2, PPP6R1, PPP6R3, PRAMEF6, PRB3, PRDM13, PRDM14, PRDM16, PRKAG1, PRKCE, PRKN, PROB1, PRORP, PRPH2, PRR16, PRR27, PRR5L, PRRT1, PRRT4, PRSS1, PRSS23, PSD2, PSD4, PSMB4, PTCD1, PTCH2, PTCHD4, PTEN, PTGDS, PTGES2, PTGIS, PTHLH, PTK2B, PTK7, PTPN23, PTPRB, PTPRC, PTPRK, PTPRR, PTPRS, PTTG1, PUF60, PUS7L, PYDC1, QKI, QSOX1, QSOX2, R3HCC1, RAB11FIP5, RAB13, RAB1A, RABGAP1, RABL6, RACGAP1, RACK1, RAD18, RAD23B, RAD52, RAD54B, RAD9A, RAG2, RALB, RALGPS2, RAP1GAP, RASAL2, RASGEF1B, RASSF9, RBAK-RBAKDN, RBM15B, RBM18, RBM42, RBM44, RBM45, RBP3, RBPMS, RC3H1, RCC1, RCOR3, RECQL5, REEP1, REG3G, REP15, REPIN1, REPS2, RETREG2, RETSAT, REV1, RFESD, RGL1, RGL2, RGPD8, RGS11, RGS12, RGS21, RGS4, RHBDD2, RHBDL2, RHOBTB3, RIC3, RIC8A, RICTOR, RIMS1, RIMS2, RIMS3, RINL, RMND1, RMP64, RNF115, RNF121, RNF123, RNF145, RNF146, RNF152, RNF212, RNF216, RNPEP, RNPEPL1, ROBO1, ROBO3, ROPN1L, ROR1, RPE65, RPL22, RPP38, RPS25, RPS6KA2, RPS6KA6, RPS6KB2, RPS6KC1, RPUSD4, RREB1, RRM1, RRP12, RRS1, RSBN1, RSF1, RSPH4A, RTCA, RUNX3, RYBP, RYR1, S100A10, SACK1A, SACK1H, SAGE1, SALL4, SAMD5, SAPCD1, SARDH, SART1, SASS6, SBF1, SBF2, SBNO2, SCAF11, SCAF4, SCART1, SCFD1, SCN2A, SCN3A, SCN5A, SCNN1D, SCRIB, SCRN1, SCRT1, SDC2, SDCBP, SDK1, SDK2, SEC13, SEC24A, SEC24D, SEMA4A, SEMA4C, SEMA4D, SEMA7A, SEMG2, SEPHS1, SEPTIN11, SEPTIN7, SEPTIN9, SERBP1, SERP1, SERPINA6, SERTAD2, SETMAR, SF1, SFMBT2, SFRP2, SFTPD, SGCZ, SH3BP5, SH3GL2, SH3TC1, SHANK2, SHLD2, SHOX2, SIAH1, SIGLEC1, SIPA1, SIPA1L1, SIRT2, SKI, SKIDA1, SKIL, SLC10A1, SLC12A7, SLC15A1, SLC16A10, SLC16A14, SLC17A4, SLC19A3, SLC1A1, SLC20A1, SLC25A24, SLC25A27, SLC25A38, SLC25A51, SLC26A3, SLC26A6, SLC30A8, SLC35A3, SLC35A5, SLC35B2, SLC35F3, SLC35G5, SLC36A2, SLC38A8, SLC3A2, SLC41A3, SLC44A1, SLC45A1, SLC4A10, SLC6A11, SLC6A6, SLC6A7, SLC71A2, SLC7A13, SLC8A1, SLC9A6, SLCO4C1, SLCO6A1, SLITRK2, SLITRK5, SLK, SLMAP, SLX4, SMAD1, SMAD5, SMARCC1, SMARCD3, SMC2, SMC3, SMC4, SMIM31, SMYD1, SMYD2, SND1, SNRNP27, SNRNP40, SNX27, SOBP, SOCS5, SOHLH1, SORBS2, SORCS1, SORCS3, SORT1, SOWAHA, SOX5, SOX7, SP140L, SP4, SP5, SPARCL1, SPATA21, SPCS3, SPDYE1, SPI1, SPMIP11, SPMIP5, SPMIP7, SPOCD1, SPP1, SPRR1B, SPTA1, SPTAN1, SPTBN1, SPTY2D1, SRARP, SRGAP1, SRGAP2, SRP72, SRPK1, SRPK2, SRRM1, SRRT, SSH2, SSR1, SSTR1, ST18, ST6GALNAC5, STAB2, STARD10, STAT2, STK10, STK11IP, STK17A, STMN2, STPG1, STRADB, STRBP, STXBP5L, SUCNR1, SUFU, SULF2, SULT1B1, SUMF2, SUOX, SUSD1, SV2A, SVOPL, SYCE1, SYCP1, SYNE1, SYNE2, SYNPO, SYNPO2L, SYT1, SYT14, SYT7, SZT2, TAB2, TACC2, TAF1, TAF1L, TAF6, TAMM41, TANC1, TANGO2, TAP1, TARS1, TAS1R2, TAS2R14, TASOR, TATDN1, TAX1BP1, TBC1D15, TBC1D16, TBC1D22B, TBC1D23, TBC1D30, TBC1D32, TBC1D7, TBCE, TBXT, TC2N, TCERG1, TCF20, TCIRG1, TCTN1, TDRD1, TDRD5, TEAD1, TEAD4, TEKT4, TENM2, TENM3, TENT4A, TENT5A, TEP1, TERF1, TET1, TET2, TET3, TEX2, TF, TFAP2A, TFAP2B, TFEB, TG, THAP1, THBS4, THRA, TIE1, TIGD4, TIMD4, TINAG, TKT, TKTL2, TLE4, TLK1, TLR10, TLR8, TM9SF2, TMED9, TMEFF1, TMEM115, TMEM117, TMEM131, TMEM131L, TMEM132A, TMEM132C, TMEM132D, TMEM135, TMEM150A, TMEM169, TMEM192, TMEM207, TMEM214, TMEM244, TMEM43, TMEM63B, TMEM64, TMEM71, TMEM72, TMEM81, TMIE, TMOD1, TMPRSS12, TMPRSS5, TMTC1, TNC, TNFRSF10A, TNK2, TNNT2, TNRC18, TNRC6B, TNS2, TOMM40L, TOX, TP53, TP53BP2, TP63, TPD52, TPH1, TPM3, TRABD2A, TRANK1, TRAPPC11, TRDN, TRERF1, TRHDE, TRIB2, TRIM11, TRIM13, TRIM2, TRIM24, TRIM25, TRIM39, TRIM48, TRIM56, TRIM65, TRIM71, TRIP12, TRIP6, TRIT1, TRPM1, TRPM5, TRPV5, TRRAP, TSNARE1, TSNAXIP1, TSSK1B, TTC12, TTC14, TTC17, TTC23L, TTC38, TTN, TUBA4A, TUBB2A, TULP4, TUT4, TWIST1, TXN, UBAC1, UBAP2, UBE2D1, UBE2K, UBE3C, UBIAD1, UBQLN2, UBR4, UBTF, UFSP2, UHMK1, ULK3, UNC79, UNC80, UNC93B1, UPF3B, UPK1B, URB2, URGCP, USHBP1, USP1, USP13, USP17L18, USP28, USP3, USP34, USP44, USP54, UTP6, VAX2, VCAN, VEPH1, VGLL3, VKORC1L1, VLDLR, VPS13C, VPS13D, VPS45, VPS52, VPS54, VRK2, VSIG10L, VTI1A, VWA5B1, VWA5B2, WARS2, WASF1, WASHC1, WASHC2C, WASL, WDFY4, WDPCP, WDR18, WDR5, WDR55, WDR97, WDSUB1, WDTC1, WEE2, WFS1, WHRN, WNT3A, WRN, WWP1, XDH, XKR6, XPO5, XTBD1, YOD1, YTHDF2, ZAN, ZAP70, ZBED6, ZBTB11, ZBTB18, ZBTB2, ZBTB20, ZBTB24, ZBTB38, ZBTB39, ZBTB40, ZBTB43, ZBTB49, ZC3H14, ZC3H3, ZDHHC11, ZDHHC23, ZDHHC3, ZDHHC4, ZER1, ZFC3H1, ZFHX3, ZFHX4, ZFP28, ZFP36L1, ZFP64, ZFYVE9, ZHX1, ZHX2, ZIC4, ZKSCAN1, ZMIZ1, ZMIZ2, ZMYM1, ZMYM3, ZMYM4, ZMYND11, ZNF138, ZNF281, ZNF318, ZNF354B, ZNF423, ZNF462, ZNF506, ZNF510, ZNF513, ZNF518B, ZNF532, ZNF618, ZNF638, ZNF697, ZNF704, ZNF775, ZNF777, ZNF786, ZNF808, ZNG1A, ZNG1E, ZNHIT2, ZNRF3, ZSCAN1, ZSCAN5B, ZSWIM1, ZSWIM8
